Paper: PMC9396768
Gene lists read by software from the paper's tables and supplementary files (Rummagene). Names were converted to human gene symbols, whatever the organism studied; row order is not kept.

Column: 13098_2022_Article_893.nxml--Hypertriglyceridemia
Caption: GenomAD (East Asian frequency ≥ 5%) and compared with the control group data (Table **3**)  Genetic variants identified from subjects with MetSLDLRADD1APOBABCA1SCARB1LPAGCKRLMF1FTOSPARCCOL6A2ABCG5MTHFRABCG8SLC2A2APOA4APOA1CETPAPOC2
Genes (8): APOC2 APOA4 APOA5 ZHX3 LMF1 APOC3 GPIHBP1 APOA1

Column: 13098_2022_Article_893.nxml--Central_obesity
Genes (8): LEP CAV1 COL6A2 SPARC MTHFR GCKR IGF1 FTO

Column: 13098_2022_Article_893.nxml--Low_HDL_cholesterolemia
Genes (5): ABCA1 CETP SCARB1 LPL LDLR

Column: 13098_2022_Article_893.nxml--Gene
Genes (19): LDLR ABCA1 APOB LPA GCKR CETP COL6A2 MTHFR APOC2 APOA1 SCARB1 LMF1 FTO APOA4 SPARC SLC2A2 ADD1 ABCG5 ABCG8
